Paper: PMC9792869
Gene lists read by software from the paper's tables and supplementary files (Rummagene). Names were converted to human gene symbols, whatever the organism studied; row order is not kept.

Column: Table7.XLSX-143_hypoxia_related-genes-Unnamed_1
Caption: Click here for additional data file
Genes (136): ADGRF4, AKR1D1, ALPK2, ATP4A, B3GNT3, BAAT, BMP7, C1QL2, C4orf50, C9orf50, CBLN4, CCDC83, CCNA1, CCR2, CD1C, CD1E, CD40LG, CHRNA3, CHRNA4, CHRNA7, CIDEA, CIMIP2C, COL20A1, COL26A1, COL2A1, CPN2, CRIP3, DMBX1, DNAAF19, DNAI1, DPP10, EN1, EN2, ENTPD8, EPO, F12, FBXW10, FGF21, FNDC11, FOXA2, FOXA3, FOXB1, FOXD4, FOXE1, GALR3, GAPT, GATA5, GDF10, GDF2, GPR55, GPRC6A, GREM2, GRM8, HHATL, HMX2, HMX3, HOXC11, HOXC12, HOXC13, HOXD13, HS3ST5, IGDCC3, IGFBPL1, IGFN1, IL13, ISL1, JPH3, KCNK9, KRTDAP, LAMC2, LARGE2, LHB, LHX2, LMX1B, LRRC38, LRRIQ1, LRTM1, MC3R, MC5R, MISP, MYH4, MYO3A, MYOZ2, NECAB2, NKAIN2, NKX3-2, NSG1, NUTM1, OR2B6, OTX1, PCP4, PLD5, POU4F1, PRL, PYY, RBP3, REG3G, RELN, RFX6, RHBG, RIIAD1, SACK1E, SBSN, SCEL, SEMG1, SH3GL3, SHANK2, SHISAL1, SHOC1, SLC22A11, SLC30A10, SLC4A1, SLC7A4, SLPI, SMCP, SOWAHA, SP8, SP9, SPATA21, SPRR2B, SPRR3, SV2C, TBX5, TEX101, TLX1, TM6SF2, TP53AIP1, TTLL2, TUBB8, UGT1A7, VAX1, VSNL1, ZDHHC22, ZIC2, ZIC5, ZNF676

Column: Table4.XLSX-DEGs-The_405_DEGs_between_clusters1_and_cluster2
Caption: Click here for additional data file
Genes (393): ACY3, ADCYAP1, ADGRE3, ADGRF4, ADH4, ADH6, AGXT, AGXT2, AKAIN1, AKR1D1, ALLC, ALPK2, ANKRD22, ANO9, AQP2, ARHGAP8, ARHGDIG, ARHGEF35, ASGR2, ATP2B2, ATP4A, AXDND1, B3GALT2, B3GNT3, BAAT, BARX1, BMP7, C11orf21, C1QL2, C1QTNF8, C4orf50, C8orf34, C9, C9orf50, CAMK2A, CAPSL, CBLN4, CCDC83, CCL19, CCL7, CCNA1, CCR2, CCR4, CD1B, CD1C, CD1E, CD244, CD3G, CD40LG, CD8B, CDHR4, CDSN, CFAP95, CHI3L2, CHRNA2, CHRNA3, CHRNA4, CHRNA7, CHRND, CIBAR2, CIDEA, CIMIP2C, CLC, CLDN19, CLEC10A, CLEC9A, CLVS2, CNTFR, CNTN3, COL20A1, COL26A1, COL2A1, CPA6, CPN2, CR1, CRIP3, CRTAM, CSF2, CST5, CTLA4, CTSG, CTXN2, CXCR6, DLL3, DLX4, DMBX1, DNAAF19, DNAI1, DPP10, DRC5, DTHD1, EDAR, EMX1, EMX2, EN1, EN2, ENTPD8, EPO, ERMN, EVX1, F12, FAM178B, FAM25A, FASLG, FBN3, FBXW10, FCRL3, FCRL5, FGF21, FNDC11, FOXA2, FOXA3, FOXB1, FOXD3, FOXD4, FOXE1, FOXN4, FUT7, GALNT5, GALNT9, GALR3, GAPT, GATA1, GATA5, GCSAML, GDF10, GDF2, GLB1L3, GOLGA6L2, GPR12, GPR141, GPR171, GPR174, GPR55, GPRC6A, GRAP2, GRB7, GREM2, GRK1, GRK7, GRM8, GTSF1, GZMK, H2BC13, HAND1, HBQ1, HCRTR2, HDC, HHATL, HMGCLL1, HMX1, HMX2, HMX3, HOXC11, HOXC12, HOXC13, HOXD11, HOXD13, HS3ST3A1, HS3ST4, HS3ST5, HSD3B1, HTR1B, HTR1E, HTR4, ICOS, IGDCC3, IGFBPL1, IGFN1, IGSF5, IHH, IL13, IL2RA, IL40, IRF4, ISL1, ITK, JPH3, KCNA3, KCNC2, KCNK9, KIR2DL1, KIR2DL3, KLK1, KLRF2, KRT15, KRTDAP, LAIR2, LAMC2, LARGE2, LGR5, LGSN, LHB, LHFPL7, LHX2, LHX3, LHX5, LINGO2, LIPM, LMAN1L, LMX1B, LPA, LRRC38, LRRC9, LRRIQ1, LRTM1, LSMEM2, MC2R, MC3R, MC5R, MDGA2, MISP, MMD2, MS4A15, MS4A2, MUCL1, MYADML2, MYH1, MYH2, MYH4, MYH6, MYH7, MYO3A, MYOZ2, NAT16, NCAN, NCR1, NCR3, NECAB2, NEUROG2, NKAIN2, NKX3-2, NME8, NPPB, NPPC, NR2E1, NRG1, NSG1, NT5C1A, NUTM1, OCSTAMP, OLIG2, OR2A7, OR2B6, OTX1, P2RY10, PAX2, PCK1, PCP4, PDX1, PHF21B, PLA2G2D, PLD5, PON1, POU4F1, PRAME, PRL, PRND, PRODH, PRSS1, PRSS56, PTGDR, PTPRR, PTX4, PYHIN1, PYY, RAB27B, RALYL, RASSF6, RBP3, REG3G, RELN, RFX4, RFX6, RGS13, RHBG, RHEX, RIIAD1, RIMBP2, RIPK4, RSPO3, RXFP3, S100Z, SAA4, SACK1A, SACK1E, SALL3, SATL1, SBSN, SCEL, SCML4, SCRT2, SEMG1, SERPINA12, SERPINI2, SFTPC, SH2D1A, SH3GL3, SHANK2, SHISA8, SHISAL1, SHOC1, SIGLEC6, SIRPG, SIT1, SLAMF1, SLC12A1, SLC17A8, SLC19A3, SLC22A11, SLC30A10, SLC38A8, SLC45A2, SLC4A1, SLC7A4, SLPI, SMCP, SNURF, SOWAHA, SOX1, SP8, SP9, SPATA21, SPMIP7, SPMIP8, SPRR1A, SPRR1B, SPRR2A, SPRR2B, SPRR3, ST8SIA6, STMN4, SV2C, SYNDIG1, SYT10, SYT13, TBX10, TBX5, TCL1A, TECRL, TESPA1, TEX101, TFAP2C, THEMIS, TIFAB, TIGIT, TIMD4, TLX1, TM4SF4, TM6SF2, TMEM151A, TMEM151B, TMEM215, TMEM229A, TMEM40, TMEM72, TMIGD2, TNFSF11, TNN, TNNI3, TP53AIP1, TPSAB1, TPSD1, TRAT1, TRHDE, TRIM63, TRPA1, TSGA10IP, TSPEAR, TTLL2, TUBB8, UGT1A7, UGT1A8, UGT2A3, UNC13C, VAX1, VSNL1, VWC2, XCL1, XCL2, XCR1, ZBED2, ZDHHC22, ZIC2, ZIC5, ZMAT4, ZNF536, ZNF676, ZNF683, ZNF727, ZNF728, ZNF831, ZNF98

Column: Table9.XLSX-191_hypoxia-related_genes-The_191_hypoxia-related_genes
Caption: Click here for additional data file
Genes (191): ACKR3, ADM, ADORA2B, AK4, AKAP12, ALDOA, ALDOB, ALDOC, AMPD3, ANGPTL4, ANKZF1, ANXA2, ATF3, ATP7A, B3GALT6, B4GALNT2, BCAN, BCL2, BGN, BHLHE40, BNIP3L, BRS3, BTG1, CA12, CASP6, CAV1, CCNG2, CDKN1A, CDKN1B, CDKN1C, CHST2, CHST3, CITED2, COL5A1, CP, CSRP2, CXCR4, DCN, DDIT3, DDIT4, DPYSL4, DTNA, DUSP1, EDN2, EFNA1, EFNA3, EGFR, ENO1, ENO2, ENO3, ERRFI1, ETS1, EXT1, F3, FAM162A, FBP1, FOS, FOSL2, FOXO3, GAA, GALK1, GAPDH, GAPDHS, GBE1, GCK, GCNT2, GLRX, GPC1, GPC3, GPC4, GPI, GRHPR, GYS1, HACL2, HAS1, HDLBP, HEXA, HK1, HK2, HMOX1, HOXB9, HS3ST1, HSPA5, IDS, IER3, IGFBP1, IGFBP3, IL6, INHA, IRS2, ISG20, JMJD6, JUN, KDELR3, KDM3A, KIF5A, KLF6, KLF7, KLHL24, LALBA, LDHA, LDHC, LOX, LXN, MAFF, MAP3K1, MIF, MT1E, MT2A, MXI1, MYH9, NAGK, NCAN, NDRG1, NDST1, NDST2, NEDD4L, NFIL3, NR3C1, P4HA1, P4HA2, PAM, PCK1, PDGFB, PDK1, PDK3, PFKFB3, PFKL, PFKP, PGAM2, PGF, PGK1, PGM1, PGM2, PHKG1, PIM1, PKLR, PKP1, PLAC8, PLAUR, PLIN2, PNRC1, PPARGC1A, PPFIA4, PPP1R15A, PPP1R3C, PRDX5, PRKCA, PYGM, RBPJ, RORA, RRAGD, S100A4, SAP30, SCARB1, SDC2, SDC3, SDC4, SELENBP1, SERPINE1, SIAH2, SLC25A1, SLC2A1, SLC2A3, SLC2A5, SLC37A4, SLC6A6, SRPX, STC1, STC2, SULT2B1, TES, TGFB3, TGFBI, TGM2, TIPARP, TKTL1, TMEM45A, TNFAIP3, TPBG, TPD52, TPI1, TPST2, UGP2, VEGFA, VHL, VLDLR, WSB1, XPNPEP1, ZFP36, ZNF292

Column: Table3.XLSX-ssGSEA-The_immune_cell_gene_sets
Caption: Click here for additional data file
Genes (767): ABAT, ABCA1, ABCB1, ABCD1, ABHD3, ABTB1, ACADM, ACAP1, ACP5, ACTG1, ACTN4, ACTR3, ADA2, ADAM12, ADAM28, ADAM8, ADAMTS12, ADAMTS3, ADCY9, ADGRE1, ADGRE3, ADRM1, AHCYL1, AHCYL2, AHNAK, AHSA1, AICDA, AIF1, AIM2, AKNA, AKR7A3, AKT3, ALCAM, ALDH1A2, ALDH3A2, ALDH9A1, ALOX15, AMPD2, AMT, ANK1, ANKRD22, ANXA5, APOBEC3A, APOL3, AQP3, AQP9, ARHGAP10, ARHGAP15, ARHGAP25, ARL1, ASB2, ASGR1, ASGR2, ATIC, ATM, ATP10D, ATP5F1A, ATP5F1B, ATP5MG, ATP6V1A, ATP6V1B2, AXL, B3GALNT1, B3GALT2, B3GAT1, BACH2, BASP1, BBS12, BCL11B, BCL2, BCL2L1, BCL6, BIRC3, BIRC5, BLK, BMI1, BRIP1, BST1, BST2, BTN2A2, BTN3A2, BTNL8, BZW2, C1GALT1C1, C1QB, C1QC, C1orf162, C1orf54, C2CD4A, C2CD4B, C3AR1, C5AR2, C5orf15, CA2, CALD1, CAMTA1, CAPG, CAPZA1, CARD8, CASP3, CASP5, CASQ1, CAVIN2, CBX6, CCDC88A, CCL1, CCL13, CCL14, CCL18, CCL20, CCL21, CCL23, CCL26, CCL3L1, CCL3L3, CCL4, CCL5, CCNA1, CCNA2, CCNB1, CCR2, CCR5, CCR7, CCR9, CCT6B, CD101, CD109, CD14, CD151, CD160, CD180, CD19, CD1D, CD2, CD200, CD207, CD209, CD22, CD27, CD300E, CD300LB, CD300LF, CD302, CD33, CD36, CD37, CD38, CD3D, CD3E, CD3G, CD4, CD40, CD47, CD48, CD52, CD53, CD55, CD59, CD6, CD63, CD68, CD69, CD7, CD70, CD72, CD79B, CD83, CD84, CD86, CD8A, CD96, CDA, CDC25C, CDC5L, CDC7, CDH2, CDH3, CDHR1, CDK5, CDK5R1, CDKN3, CEACAM3, CEACAM8, CEBPA, CENPF, CETN3, CFHR3, CFL1, CFLAR, CFP, CHRM3, CHST12, CHST15, CLCN5, CLEC10A, CLEC17A, CLEC1A, CLEC4A, CLEC4C, CLEC5A, CLEC7A, CLEC9A, CLIC2, CLIC3, CLTB, CMA1, CMKLR1, CNPY3, CNPY4, CNR1, CNR2, COL23A1, COL4A1, COL4A4, COL5A3, COX7A2L, CPA3, CPM, CR2, CREB1, CREB3L4, CREB5, CRTAM, CRTC2, CRTC3, CRYBB1, CSE1L, CSF1, CSF1R, CSF2, CSF2RA, CSF3R, CSNK2A2, CSRP2, CSTA, CSTB, CTBS, CTPS1, CTSD, CTSG, CTSS, CTSZ, CXCL1, CXCR1, CXCR2, CXCR4, CXCR6, CYBB, CYLD, CYP27A1, CYP27B1, CYRIA, CYTH1, DAB1, DAB2, DACH1, DAPK1, DAPK2, DAPP1, DARS1, DAXX, DAZAP2, DBNL, DCAF12, DDX17, DDX55, DEPDC5, DGKH, DHFR, DLC1, DLEU7, DLL4, DNAJC12, DOC2B, DOCK9, DPP4, DPYD, DRC2, DUSP14, DUSP2, DUSP6, DYNLL1, DYRK2, EGR3, EIF1, EIF3M, EIF4A1, ELMO2, ELMOD3, EMP1, EMP3, ENC1, ENG, ENPP1, ENTPD5, ERBB3, ESCO2, ETS1, EVI5, EXO1, EXOC6, EXOSC9, EZH2, F11R, F12, F13A1, FABP1, FABP5, FADD, FASLG, FBXO30, FCAR, FCER1A, FCER1G, FCGR1A, FCGR2A, FCGR2B, FCGR2C, FCGR3A, FCGR3B, FCN1, FCRL1, FCRL2, FCRL3, FCRL4, FCRL5, FCRL6, FCRLA, FERMT3, FES, FFAR2, FGF18, FGF2, FGF7, FKBP4, FLT3LG, FN1, FOSB, FOSL1, FOXP3, FPR1, FPR2, FRAT2, FRMD4A, FST, FSTL1, FTL, FUCA1, FURIN, FUT4, FUT5, FYN, FZD2, FZR1, GAB3, GABARAP, GASK1B, GATA2, GATA3, GATM, GBP3, GDE1, GEMIN6, GFPT2, GIPR, GLIPR1, GLS2, GLUD1, GM2A, GMPR, GNAI1, GNG7, GNLY, GPR137B, GPR18, GPR183, GPR25, GPR27, GPR65, GPRC5C, GPSM3, GPT2, GPX1, GRB2, GREM2, GRIN1, GSS, GSTA4, GUSB, GZMA, GZMH, GZMK, GZMM, HAL, HAPLN3, HAVCR1, HDAC9, HDC, HDGFL2, HELLS, HEY1, HIGD1A, HIVEP2, HK3, HLA-DMB, HLA-DOB, HLA-DPA1, HLA-DPB1, HLA-DQA1, HLA-DQA2, HLA-E, HNMT, HOXA1, HRH1, HS2ST1, HS3ST1, HSD11B1, HSPA4, HSPA6, HSPB6, HTR2B, HUNK, HVCN1, IARS1, ICAM2, ICAM3, IDH3A, IFI16, IFITM2, IFT80, IGF1, IGF2, IGFBP5, IGSF6, IKZF1, IL10RB, IL12A, IL17A, IL17C, IL17F, IL17RA, IL17RC, IL17RE, IL18BP, IL1RN, IL21R, IL23A, IL26, IL2RB, IL32, IL34, IL3RA, IL4R, IL5RA, ILDR1, INKA2, INPP5F, IRAG2, IRF1, ISM2, ITGA2B, ITGA4, ITGA9, ITGAL, ITGAM, ITGB1, ITGB2, ITGB4, ITIH2, ITK, IVNS1ABP, KANK2, KDM4C, KIF11, KIR2DL1, KIR2DL2, KIR2DL3, KIR2DS1, KIR2DS2, KIR2DS4, KIR2DS5, KIR3DL1, KIR3DL2, KIRREL3, KLF5, KLHL21, KLHL7, KLRC1, KLRF1, KLRG1, KNTC1, KRT23, KRT80, KRT86, L1CAM, LAIR2, LAMC1, LAMP2, LAMP3, LCK, LCORL, LDB3, LGALS1, LGMN, LILRA5, LILRB5, LIME1, LIPA, LMNB1, LONRF3, LRP1, LRRC32, LRRC42, LSP1, LST1, LTC4S, LTK, MAGED1, MAK, MAN1B1, MAPK7, MARCKSL1, MARCO, MBP, MC5R, MDH1, METRNL, METTL21A, MFAP3L, MGAM, MICA, MICAL3, MICB, MINPP1, MLST8, MMD, MMP12, MMP15, MMP25, MNDA, MOCOS, MPL, MPZL1, MRC1, MS4A1, MS4A2, MS4A6A, MSRB1, MYC, MYL6B, NAA16, NCAM1, NCF1, NCOA4, NCR1, NCR2, NDUFB9, NEFL, NFATC2IP, NFKBIA, NIBAN3, NKG7, NME8, NOL11, NOS2, NOTCH3, NPL, NR4A3, NRP1, NRP2, NTRK1, NUCB2, NUF2, OFD1, OGT, OSBPL1A, P2RX5, P2RY10, P2RY14, PARVG, PDCD1, PDCD1LG2, PDCD6, PDE4B, PDE6C, PDGFRL, PDIA4, PDPN, PELO, PGGHG, PHLDA1, PHRF1, PIK3IP1, PILRA, PKD2L2, PKM, PLA2G4A, PLAU, PLEK, PNOC, PNPLA6, PORCN, PQBP1, PRC1, PRDX1, PROK2, PRSS23, PSAP, PSAT1, PSMC4, PTGDR2, PTGER2, PTGES2, PTGIR, PTGS1, PTGS2, PTRH2, RAB1A, RAB27B, RAB38, RAE1, RAET1E, RALB, RARA, RBMS3, RCSD1, RDX, REPS1, RETNLB, RETREG1, RGS1, RGS16, RHOA, RNASE2, RNASE3, RNF125, RNF128, RNF141, RPL37A, RPS24, RPS7, RPS9, RRAGD, RRP12, RTKN2, RUBCN, RUNX2, RYR1, S100A12, S100A4, S100A8, S100A9, SAMSN1, SAV1, SCG2, SDCBP, SEC14L1, SELE, SELL, SELP, SERTAD2, SETD7, SFXN3, SH2D6, SH3KBP1, SIGLEC1, SIGLEC10, SIGLEC14, SIGLEC5, SIGLEC6, SIGLEC7, SIGLEC8, SIGLEC9, SIK1, SIRPA, SIRPG, SIT1, SKAP1, SLA, SLAMF9, SLC15A3, SLC18A2, SLC25A37, SLC35B3, SLC6A4, SLC7A7, SMAD4, SMCO4, SNURF, SORL1, SOX5, SP100, SPCS3, SPIB, SPP1, SRA1, ST3GAL6, ST8SIA4, STAB1, STAC, STAP1, STAT5A, STAT5B, STEAP4, STX4, SYNM, TACSTD2, TAGAP, TAL1, TBX21, TCL1A, TEX264, TFEC, THBD, THUMPD2, TIGIT, TIMM13, TIPIN, TLR8, TLR9, TMBIM6, TMED2, TMPRSS3, TNFAIP2, TNFRSF10C, TNFRSF11A, TNFRSF17, TNFRSF1A, TNFRSF6B, TNFSF14, TNIP2, TOGARAM2, TOX4, TPK1, TRADD, TRAF1, TRAF3IP2, TRAT1, TREM1, TREM2, TREML1, TREML4, TRIB2, TSLP, TXNIP, TYRO3, UBA52, UBASH3A, UBD, ULBP1, UPK3A, UPP1, UQCRB, USP9Y, VCAM1, VIM, VNN1, VNN2, WIPF1, WNT5B, XPO6, XRCC6, YBX2, ZAP70, ZCCHC2, ZCRB1, ZEB2

Column: Table3.XLSX-LM22-The_LM22_for_Cibersort-ABS_algorithm
Caption: Click here for additional data file
Genes (516): ABCB4, ABCB9, ACAP1, ACHE, ACP5, ADAM28, ADAMDEC1, ADAMTS3, ADGRE1, ADGRE2, ADGRE3, ADGRG3, ADRB2, AIF1, AIM2, ALOX15, ALOX5, AMPD1, ANGPT4, ANKRD55, APOBEC3A, APOBEC3G, APOL3, APOL6, AQP9, ARHGAP22, ARRB1, ASGR1, ASGR2, ATP8B4, AZU1, BACH2, BANK1, BARX2, BCL11B, BCL2A1, BCL7A, BEND5, BFSP1, BHLHE41, BIRC3, BLK, BMP2K, BPI, BRAF, BRSK2, BST1, BTNL8, C1orf54, C3AR1, C5AR1, C5AR2, CA8, CAMP, CASP5, CCDC102B, CCL1, CCL13, CCL14, CCL17, CCL18, CCL19, CCL20, CCL22, CCL23, CCL4, CCL5, CCL7, CCL8, CCND2, CCR10, CCR2, CCR3, CCR5, CCR6, CCR7, CD160, CD180, CD19, CD1A, CD1B, CD1C, CD1D, CD1E, CD2, CD209, CD22, CD244, CD247, CD27, CD28, CD300A, CD33, CD37, CD38, CD3D, CD3E, CD3G, CD4, CD40, CD40LG, CD5, CD6, CD68, CD69, CD7, CD70, CD72, CD79A, CD79B, CD80, CD86, CD8A, CD8B, CD96, CDA, CDC25A, CDH12, CDHR1, CDK6, CEACAM3, CEACAM8, CEMP1, CFP, CHI3L1, CHI3L2, CHST15, CHST7, CLC, CLEC10A, CLEC2D, CLEC4A, CLEC7A, CLIC2, CMA1, CMKLR2, COL8A2, COLQ, CPA3, CR2, CREB5, CRISP3, CRTAM, CRYBB1, CSF1, CSF2, CSF3R, CST7, CTLA4, CTSG, CTSW, CXCL10, CXCL11, CXCL13, CXCL3, CXCL5, CXCL9, CXCR1, CXCR2, CXCR5, CXCR6, CYP27A1, CYP27B1, DACH1, DAPK2, DCSTAMP, DEFA4, DENND5B, DEPDC5, DGKA, DHRS11, DHX58, DPEP2, DPP4, DSC1, DUSP2, EAF2, EBI3, EFNA5, EGR2, ELANE, EPB41, EPHA1, EPN2, ETS1, ETV3, FAM124B, FAM174B, FASLG, FBXL8, FCER1A, FCER2, FCGR2B, FCGR3B, FCMR, FCN1, FCRL2, FES, FFAR2, FLT3LG, FLVCR2, FOSB, FOXP3, FPR1, FPR2, FPR3, FRK, FRMD4A, FRMD8, FZD2, FZD3, GAL3ST4, GALR1, GASK1B, GFI1, GGT5, GIPR, GNG7, GNLY, GPC4, GPR171, GPR18, GPR183, GPR19, GPR25, GPR65, GRAP2, GSTT1, GYPE, GZMA, GZMB, GZMH, GZMK, GZMM, H2AC8, HAL, HCK, HDC, HESX1, HHEX, HIC1, HK3, HLA-DOB, HLA-DQA1, HNMT, HOXA1, HPGDS, HPSE, HRH1, HSPA6, HTR2B, ICA1, ICOS, IDO1, IFI44L, IFNA10, IFNG, IGSF6, IL12B, IL12RB2, IL17A, IL18R1, IL18RAP, IL1A, IL1B, IL21, IL26, IL2RA, IL2RB, IL3, IL33R, IL4, IL4R, IL5, IL5RA, IL7, IL7R, IL9, INKA2, IRAG2, IRF8, ITK, KCNA3, KCNG2, KIR2DL1, KIR2DL4, KIR2DS4, KIR3DL2, KIRREL1, KLRB1, KLRC3, KLRC4, KLRD1, KLRF1, KLRG1, KLRK1, KYNU, LAG3, LAIR2, LAMP3, LAT, LCK, LEF1, LHCGR, LILRA2, LILRA3, LILRA4, LILRB2, LIME1, LST1, LTA, LTB, LTC4S, LY86, LY9, MACF1, MAGEA11, MAK, MAN1A1, MANEA, MAP3K13, MAP4K1, MAP4K2, MAP9, MARCO, MAST1, MBL2, MEFV, MEP1A, MGAM, MICAL3, MMP12, MMP25, MMP9, MNDA, MROH7, MS4A1, MS4A2, MS4A3, MS4A6A, MSC, MXD1, MYB, MZB1, NAALADL1, NCF2, NCOR2, NCR3, NFE2, NIPSNAP3B, NKG7, NLRP3, NMBR, NME8, NOD2, NOX3, NPAS1, NPIPB15, NPL, NR4A3, NTN3, NTRK1, ORC1, OSM, P2RX1, P2RX5, P2RY10, P2RY13, P2RY14, P2RY2, PADI4, PAQR5, PASK, PAX7, PBXIP1, PCDHA5, PDCD1, PDCD1LG2, PDE6C, PDK1, PGGHG, PGLYRP1, PIK3IP1, PKD2L2, PLA1A, PLA2G7, PLCH2, PLEKHF1, PLEKHG3, PMCH, PNOC, PPBP, PPFIBP1, PRF1, PRG2, PRR5L, PSG2, PTGDR, PTGER2, PTGIR, PTPRCAP, PTPRG, PVRIG, QPCT, RAB27B, RADX, RALGPS2, RASA3, RASGRP2, RASGRP3, RASSF4, RCAN3, REN, RENBP, REPS2, RGS1, RGS13, RIPOR2, RNASE2, RNASE6, RPL10L, RRP12, RRP9, RSAD2, RUBCNL, RYR1, S100A12, S1PR5, SAMSN1, SCN9A, SEC31B, SELL, SERGEF, SH2D1A, SIGLEC1, SIK1, SIRPG, SIT1, SKA1, SKAP1, SLAMF1, SLAMF8, SLC12A1, SLC12A8, SLC15A3, SLC2A6, SLC7A10, SLCO5A1, SMPD3, SMPDL3B, SOCS1, SP140, SPAG4, SPIB, SPOCK2, SSX1, ST3GAL6, ST6GALNAC4, ST8SIA1, STAP1, STEAP4, STXBP6, TBX21, TCF7, TCL1A, TEC, TEP1, TGM5, TLR2, TLR7, TLR8, TMEM156, TMEM255A, TNFAIP6, TNFRSF10C, TNFRSF11A, TNFRSF13B, TNFRSF17, TNFRSF4, TNFSF14, TNIP3, TOP6BL, TPSAB1, TRAF4, TRAT1, TREM1, TREM2, TREML2, TRIB2, TRPM4, TRPM6, TSHR, TTC38, TXK, TYR, UBASH3A, UGT1A8, UGT2B17, UPK3A, VILL, VNN1, VNN2, VPREB3, WNT5B, WNT7A, ZAP70, ZBP1, ZBTB10, ZBTB32, ZFP36L2, ZNF135, ZNF165, ZNF222, ZNF286A, ZNF324, ZNF442

Column: Table3.XLSX-MCP-The_annotation_document_for_MCP
Caption: Click here for additional data file
Genes (106): ACVRL1, ADAP2, ADGRL4, APLN, BANK1, BCL6B, BMP6, BMX, CA4, CAVIN2, CD160, CD19, CD1A, CD1B, CD1E, CD22, CD28, CD3D, CD3G, CD5, CD6, CD79A, CD8A, CD8B, CDH5, CEACAM3, CLEC10A, CLEC14A, CLIC2, COL1A1, COL3A1, COL6A1, COL6A2, CR2, CSF1R, CTLA4, CXCR1, CXCR2, CYP4F3, DCN, DIPK2B, EDN1, EMCN, EOMES, ESAM, ESM1, FAM124B, FCGR3B, FCRL2, FGFBP2, FLT3LG, FPR3, GNLY, GREM1, HAL, HECW2, HHIP, ICOS, KCNJ15, KDR, KIR2DL1, KIR2DL3, KIR2DL4, KIR3DL1, KIR3DS1, KLRC3, KLRC4, KLRD1, KYNU, MAL, MEGF9, MMRN1, MMRN2, MS4A1, MYCT1, NCR1, PALMD, PAMR1, PAX5, PBX4, PEAR1, PGF, PLA2G7, PLXNA2, PTGDR, PTPRB, RASSF4, ROBO4, SH2D1B, SHANK3, SHE, SIRPG, SLC25A37, STEAP4, TAGLN, TECPR2, TEK, TFEC, THEMIS, TIE1, TLE3, TNFRSF10C, TNFRSF25, TRAT1, VEPH1, VWF

Column: Table8.XLSX-ICI-Unnamed_2
Caption: Click here for additional data file
Genes (22): ADORA2A, BTLA, CD200, CD200R1, CD274, CD276, CD80, CD86, CEACAM1, CTLA4, HAVCR2, IDO1, KIR3DL1, LAG3, LAIR1, LGALS3, NECTIN2, PDCD1, PVR, TIGIT, VSIR, VTCN1

Column: Table8.XLSX-TIS-Unnamed_2
Caption: Click here for additional data file
Genes (18): CCL5, CD27, CD274, CD276, CD8A, CMKLR1, CXCL9, CXCR6, HLA-DQA1, HLA-DRB1, HLA-E, IDO1, LAG3, NKG7, PDCD1LG2, PSMB10, STAT1, TIGIT
